Paper: PMC10887868
Gene lists read by software from the paper's tables and supplementary files (Rummagene). Names were converted to human gene symbols, whatever the organism studied; row order is not kept.

Column: cimb-46-00094.nxml-Table_1-Gene
Genes (5): IVL, KRT10, KRT1, ACTB, GAPDH
